Gene lists read by software from the paper's tables and supplementary files (Rummagene). Names were converted to human gene symbols, whatever the organism studied; row order is not kept.

Genes (9): ACTB ERBB2 ESR1 GAPDH GUSB MKI67 PGR RPLP0 TFRC
Column: HSR2-8-e71062-s002.docx-0-Gene

Paper: PMC12261032
